Gene lists read by software from the paper's tables and supplementary files (Rummagene). Names were converted to human gene symbols, whatever the organism studied; row order is not kept.

Genes (27): MED26, CCNC, MED22, MED25, MED23, MED8, MED7, MED24, MED30, MED10, MED14, MED21, MED15, MED18, MED20, MED1, MED29, MED27, MED31, MED16, MED28, MED17, MED4, MED11, MED9, MED19, MED6
Column: cells-14-01335.nxml-Table_1-Subunit

Genes (5): MED1, MED25, MED15, MED13, MED14
Column: cells-14-01335.nxml-Table_2-Subunit

Genes (5): MED12, MED1, MED25, MED15, CDK8
Column: cells-14-01335.nxml-Table_3-Subunit

Paper: PMC12428597
